Paper: PMC11094799
Gene lists read by software from the paper's tables and supplementary files (Rummagene). Names were converted to human gene symbols, whatever the organism studied; row order is not kept.

Column: om4c00108_si_002.pdf-0-S18
Genes (10): FAU HTR1E RPS19 RPS20 RPS21 RPS25 RPS26 RPS27 RPS28 RPS29
